Paper: PMC4595130
Gene lists read by software from the paper's tables and supplementary files (Rummagene). Names were converted to human gene symbols, whatever the organism studied; row order is not kept.

Column: 12881_2015_235_MOESM1_ESM.xls-Covered_regions-Gene
Genes (26): GFRA4, PHOX2B, ARTN, RET, NTF3, EDN3, PROKR2, GFRA1, SEMA3C, GFRA2, NRTN, ZEB2, ECE1, PSPN, L1CAM, SEMA3D, SEMA3A, PROKR1, GDNF, SOX10, KIFBP, GFRA3, NTRK3, PROK1, NRG1, EDNRB
